Source: Rummagene, which extracts columns of genes from supplementary tables. Genes are given as human symbols even where the study used another organism, and not in the table's order.

Genes (11): CALR, CXCL8, GPX1, HMOX1, IL1B, IL6, KRT14, RPL13A, SLC7A11, TGFB1, TNF
Column: ijms-25-10967.nxml-Table_1-Gene_Symbol

Paper: PMC11507371
